Paper: PMC6441920
Source: Rummagene, which extracts columns of genes from supplementary tables. Genes are given as human symbols even where the study used another organism, and not in the table's order.

Column: MOL2-13-909-s006.xls-Interaction_figure_4d-Down-regulated_postiive_activation
Caption: LncKLHDC7B in the IM cell line model is described in Fig. 4D and Table **S6**  Table S6. Prediction lncRNA‐mRNA interactions from down‐regulated genes after silencing lncKLHDC7B  Click here for additional data file
Genes (15): ARL17A C6orf62 CEMIP2 DGKE EZH2 GAN MED24 MYSM1 NEMP1 OTUD3 PTBP2 RCN2 RTN3 SLC9A8 ZNF367

Column: MOL2-13-909-s006.xls-Table_supplementary_5_txt-Gene_Symbol
Genes (1121): ABHD14B ABHD2 ABI1 ABITRAM ABLIM1 ACACA ACBD5 ACP3 ACSL3 ACTR2 ADAM10 ADAM19 ADAM20 ADAM22 ADAM9 ADCY3 ADCY6 ADGRB3 ADGRG2 ADGRL2 ADGRL3 ADIPOR1 AGMAT AGO2 AGPAT1 AGPAT3 AHCTF1 AIDA AKAP3 ALCAM ALDH18A1 ALDH1A2 ALDH5A1 ALG10 ALG10B ALKBH5 ALX1 AMOT ANK2 ANK3 ANKRD40 ANKRD54 ANKRD6 ANTXR1 AP1G1 AP2A2 AP2B1 AP3B2 APH1B API5 APLP2 APOBEC3B APOBEC3C APOBEC3D APOBEC3F APOOL APP ARF4 ARHGAP12 ARHGAP18 ARHGAP31 ARHGAP42 ARHGEF28 ARHGEF39 ARHGEF6 ARL15 ARL17A ARL6IP1 ARLN ARMCX6 ARRB1 ARRDC4 ASAH1 ASXL2 ASXL3 ATAD3B ATF6 ATG12 ATL3 ATP10D ATP11C ATP13A3 ATP6V0E1 ATP6V1A ATPAF1 ATXN7L3B AURKA AURKB BAG1 BBOF1 BCKDHB BCL9 BIRC5 BMPER BRAF BRAP BRINP3 BTAF1 BTG3 BTRC BZW1 C10orf88 C22orf39 C5orf22 C5orf34 C6orf62 CA12 CA2 CACNA2D1 CACNB4 CALU CAMK1D CAMK2D CAMLG CAPS2 CARD6 CARNMT1 CASC3 CASP3 CASP8 CAV1 CBFB CBL CBLB CBX5 CC2D1B CCAR2 CCBE1 CCDC50 CCDC80 CCNA2 CCND1 CCNT2 CCSER2 CD109 CD164 CD24 CD58 CD9 CDC23 CDC25A CDC25B CDCA3 CDCA5 CDCA7L CDH12 CDH3 CDK6 CDKN3 CDNF CDS1 CELSR1 CELSR2 CEMIP2 CENATAC CENPF CENPN CENPS-CORT CENPU CEP126 CEP20 CEP55 CEP85 CEP89 CEP95 CEPT1 CERT1 CFAP300 CHD2 CHP1 CHST15 CHST6 CISD2 CKAP2L CLASP2 CLCC1 CLDN12 CLDND1 CLIC1 CLIP1 CLK1 CLMP CLOCK CLPTM1 CMPK1 CMTM1 CNDP2 CNOT6 CNTN1 COG2 COLGALT1 COMMD10 COPG2 CORO1C CPD CPNE3 CPNE8 CPOX CRAMP1 CRISPLD1 CRK CRKL CRTAP CSNK1G1 CTCF CTDSPL CTDSPL2 CTPS2 CTSO CUL4B CXCL12 CXXC4 CYB5R3 CYP39A1 DAB2 DARS1 DCAF11 DCP1A DCTD DCTN5 DDAH1 DDB1 DDHD2 DDIT3 DDX1 DDX11 DDX60 DDX60L DEFB113 DENND11 DEPDC1B DESI2 DGCR8 DGKE DHCR7 DHRS11 DIABLO DIAPH2 DICER1 DLST DMAC2 DNAI3 DNAJA2 DNAJB6 DNAJC15 DNM1L DNPH1 DPY19L1 DPY19L4 DPYSL2 DRP2 DSC3 DSCC1 DSTN DTX3L DUSP11 DUSP12 DUSP19 DUT DYNLT3 E2F1 E2F3 E2F5 E2F6 E2F7 E2F8 EBF2 EBF3 ECH1 EDIL3 EDN1 EEA1 EFCAB14 EFEMP1 EFR3A EFR3B EHD3 EI24 EIF1AD EIF2AK2 EIF4G2 ELAPOR2 ELF1 ELK3 ELK4 ELOVL1 EMB ENOPH1 ENOX2 ENPP3 ENPP4 EPB41L4B EPDR1 EPHB2 EPS8 ERAP2 ERC1 ERLIN1 ERRFI1 ESPL1 ESYT1 ETNPPL ETV6 EXOC5 EZH2 F8A2 FAM117B FAM133B FAM171B FAM227A FAM229B FAM234B FAM32A FAR2 FASN FBLN5 FBN1 FBN2 FBXL17 FBXO3 FBXO31 FBXO5 FCHSD2 FDFT1 FECH FEM1C FER FERMT2 FHIP2A FHL3 FIBP FIG4 FKBP14 FLRT3 FMN2 FNBP4 FNDC3A FNIP1 FOXN3 FRAS1 FREM1 FREM2 FRMD4B FRRS1 FRY FSBP FURIN FZD3 FZD7 GABRA2 GALNT1 GALNT13 GALNT2 GALNT7 GAN GCNT1 GCNT2 GCSH GDF1 GDPD1 GFRA1 GINS1 GJA1 GLO1 GLRB GLT8D2 GM2A GMPR GNPAT GNPTAB GNS GOLGA1 GOLGB1 GOLIM4 GOLPH3L GOSR1 GP1BA GPBP1 GPC5 GPM6A GPR137B GPR180 GPR19 GRAMD1C GRK3 GRPEL2 GSTK1 GTF2E1 GTF3C2 GUCY1A2 H2AC15 H2AC17 H2AZ1 H2BC11 H2BC15 H2BC17 H3-3B H3-5 H3C1 H3C12 H3C15 HACD2 HAND1 HAUS2 HEATR5B HID1 HIPK2 HJURP HLA-DPA1 HLA-DRA HLA-DRB1 HLA-DRB4 HLA-DRB5 HMCN1 HMG20A HMGB2 HMGCR HMGCS1 HMGN1 HNRNPU HPGD HPRT1 HS3ST3A1 HS6ST3 HSPA4L HTRA3 HTT HYCC1 HYKK IARS2 IER5 IFI16 IFI6 IFIH1 IFNAR1 IFT54 IGFBPL1 IGSF10 IGSF3 IL13RA1 IL18BP IL6ST IMPA1 INO80D INSIG1 INTS2 IPO8 IQGAP1 IQGAP3 ITGA1 ITM2B ITPR1 ITPR2 ITSN1 JAM2 JCAD KANSL2 KAT7 KCNB2 KCNQ5 KCTD9 KDELR1 KDELR2 KDELR3 KDM1B KDM5B KDSR KIAA1191 KIAA1217 KIAA1549L KIF18B KIF1C KIF20A KIF22 KIF23 KIFC1 KLHL11 KLHL14 KLHL15 KLHL2 KLHL4 KLHL41 KLHL5 KLRC2 KPNA3 KPNA6 KREMEN1 KRT222 LACTB2 LAMA4 LAMC1 LAMP1 LANCL1 LARGE2 LBR LCA5L LDHA LEPR LGALS3BP LHFPL6 LIAS LIFR LIN28B LIN7C LIPH LITAF LIX1L LMLN LMNB2 LONRF1 LPAR1 LPCAT3 LPP LRBA LRCH2 LRP2 LRRC37A2 LRRC47 LRRC49 LRRC58 LRRIQ1 LSAMP LSM1 LSM14A LTBP1 LUM LYPLA1 LYPLA2 M6PR MAB21L3 MADD MAF1 MAGT1 MAN1A1 MANEAL MAPK6 MARCHF5 MBNL3 MCL1 MCM2 MCM3 MCM6 MCMBP MDC1 MDM2 MDM4 ME2 MED10 MED24 MED26 MGARP MGAT4A MGME1 MICAL2 MICALL1 MICU1 MICU2 MIF4GD MIMS2 MKI67 MKNK1 MLEC MMGT1 MMP2 MN1 MOB1A MOB3A MORC3 MPLKIP MPP1 MR1 MRPL43 MRS2 MSANTD4 MSH2 MSL2 MSMO1 MSN MTCL3 MTFP1 MTMR2 MTRFR MTSS1 MTUS1 MTX2 MUL1 MYBL1 MYBL2 MYEF2 MYOM2 MYSM1 NAA16 NAALAD2 NADK2 NAP1L3 NAV1 NCKAP1 NCKAP5 NDC80 NDFIP2 NDNF NDUFA5 NEFM NELFCD NEMP1 NF2 NFE2L3 NFKBIA NFS1 NHLRC3 NHSL2 NHSL3 NIBAN2 NIF3L1 NKAIN2 NLE1 NLGN1 NLK NMU NOP9 NOTCH3 NPTX1 NR3C2 NRAS NRCAM NREP NRG4 NRP2 NSMAF NUAK1 NUBPL NUP160 NUP54 NUP58 NXT2 NYNRIN OAT OCRL OGDH OGDHL ORC1 ORC5 ORC6 OS9 OSBPL9 OSMR OSTM1 OTUD3 OTUD7B PABIR2 PADI2 PAFAH1B2 PAG1 PAK1 PAM PAPOLA PAPSS2 PAQR5 PARP11 PARP4 PARP6 PAXIP1 PCSK6 PCTP PCYT1B PDE11A PDE4B PDE5A PDE7B PDIA4 PDK3 PDPR PDRG1 PEA15 PER3 PEX19 PEX7 PFN2 PGAM4 PHC3 PHF12 PHF5A PHLPP2 PHYH PIAS3 PIGK PIGL PIGN PIK3AP1 PIK3R1 PIP4K2C PKIA PKP2 PLA2G4A PLA2G7 PLBD2 PLCB1 PLCE1 PLCG2 PLOD1 PLPP3 PLPPR2 PLS1 PLXNA2 PMAIP1 PMS2 PNMA1 PNPO POLB POLDIP3 POLE3 POLR2E POLR2K POLR3B POMK POPDC3 PORCN POU5F1 PPARGC1A PPEF1 PPIC PPIG PPIL1 PPM1D PPM1H PPM1L PPP1R12A PPP1R14C PPP1R15B PPP2R1B PRDM11 PRKAA2 PRKAB1 PRKAR1A PRKAR2A PRKCB PRKG1 PROS1 PRPS1 PRRG4 PRSS23 PRUNE1 PRUNE2 PSMC3IP PSME1 PTBP2 PTCHD1 PTPN3 PTPRD PTPRJ PURB PYGB RAB11FIP2 RAB18 RAB1A RAB21 RAB23 RAB29 RAB2B RAB31 RAB3B RAB3D RAB5B RAB5C RAB6A RABAC1 RABGAP1L RAD21 RAD51 RAMAC RANBP3L RAP1B RASEF RASGRF2 RASL10B RASSF9 RBM11 RBM15 RBM18 RBM47 RBMS2 RBMS3 RCC1 RCN2 RDH11 RECQL REEP3 REEP5 REEP6 REPS2 RETREG3 RFLNB RFTN1 RFXAP RGS17 RHOU RICTOR RIPK1 RMDN3 RND3 RNF11 RNF121 RNF128 RNF141 RNF150 RNF167 RNF20 RNF43 RNF5 RNFT1 ROBO2 ROCK2 ROR1 RPA1 RRAGD RRM2 RRM2B RRP1B RSPRY1 RTN3 RUNX3 RWDD4 S1PR1 SAMD9 SAP30 SATB1 SBNO1 SCAMP1 SCAMP2 SCAMP5 SCD SCG3 SCML1 SCML2 SCRN1 SCYL2 SDC4 SDE2 SDHAF2 SEC11A SEC23B SEC24C SEL1L3 SELENOP SEMA3A SEMA3D SEMA3E SEMA6A SEMA6D SENP1 SENP7 SERINC2 SERINC5 SERPINB1 SERPING1 SF3B3 SFMBT1 SFMBT2 SFPQ SFXN2 SGPL1 SGPP1 SH3D19 SHCBP1 SHISA2 SHKBP1 SIDT2 SIGMAR1 SKA1 SKI SLAIN2 SLBP SLC12A2 SLC13A4 SLC16A13 SLC17A5 SLC1A5 SLC25A19 SLC25A30 SLC29A2 SLC35A4 SLC35A5 SLC35H1 SLC36A4 SLC38A9 SLC39A9 SLC3A2 SLC44A1 SLC44A2 SLC47A1 SLC4A4 SLC66A3 SLC6A8 SLC71A1 SLC7A6 SLC7A6OS SLC7A8 SLC9A8 SLCO4C1 SMAD6 SMARCA1 SMARCD1 SMC4 SNIP1 SNRNP48 SNX11 SNX12 SNX4 SOCS6 SOD2 SORBS2 SORT1 SOS2 SPARC SPART SPATA6 SPC24 SPCS3 SPG21 SQLE SRBD1 SRD5A3 SREBF2 SRGAP2 SRP68 SRPRA SRSF10 SRSF4 ST6GALNAC3 ST8SIA4 STAG2 STAM2 STARD4 STAT3 STAT6 STEAP2 STEAP3 STIP1 STOM STRADB STRN STRN3 STX7 STXBP1 STXBP5L SUCLA2 SULF2 SULT1C2 SUZ12 SYAP1 SYNCRIP SYNRG SYT11 SYTL5 TAPT1 TBC1D13 TBC1D3B TBC1D3C TBC1D8B TBL1XR1 TBX19 TCF4 TCF7 TECTA TENT5C TFCP2L1 THRAP3 TIMP3 TLCD1 TLR3 TLR6 TM2D2 TM7SF2 TM7SF3 TM9SF2 TMBIM4 TMBIM6 TMED8 TMEM106B TMEM117 TMEM128 TMEM144 TMEM145 TMEM150A TMEM168 TMEM178B TMEM222 TMEM230 TMEM245 TMEM259 TMEM33 TMEM37 TMEM87B TMOD2 TMOD3 TMTC3 TMX1 TMX3 TNC TNFRSF11A TNFSF9 TNMD TNPO1 TNPO2 TNPO3 TOP2B TOP3A TPD52 TPD52L2 TPGS2 TRAF7 TRAFD1 TRAIP TRANK1 TRAPPC4 TRIM2 TRIM23 TRIM38 TRIM5 TRIM52 TRIM59 TRIM6 TRIM65 TRIM66 TRMU TROAP TSEN54 TSG101 TSHZ2 TSPAN17 TSPAN18 TSPAN3 TSPAN31 TSPAN33 TSPAN7 TSPYL2 TTC9C TTLL11 TUSC3 TWF1 TWSG1 TXNDC16 UBA2 UBAC1 UBALD2 UBASH3B UBE2C UBE2D4 UBE2H UBE2O UBE2S UBE2T UBE2V2 UBE3A UBE4A UGCG UGDH UGT3A2 ULK1 UNC119B UNC13A UQCC6 USB1 USF3 USO1 USP18 UST UTRN VAMP4 VANGL1 VAPB VBP1 VEZT VGLL3 VIM VPS25 VPS26A WASF3 WASHC2C WDR17 WFS1 WLS WNK3 XIAP XPO4 XPR1 XRCC2 XRCC4 XYLT1 YAP1 YIPF1 YIPF2 YIPF6 YOD1 YTHDF1 YWHAG ZBTB12 ZBTB18 ZBTB41 ZBTB43 ZBTB44 ZC3H12B ZC3H8 ZC4H2 ZCCHC8 ZDHHC20 ZDHHC22 ZDHHC9 ZFAND1 ZFYVE9 ZMAT3 ZNF106 ZNF107 ZNF165 ZNF280B ZNF367 ZNF518A ZNF654 ZNF704 ZNF778 ZNF783

Column: MOL2-13-909-s005.xls-Table_supplementary_3_txt-Gene_Symbol
Caption: LncKLHDC7B revealed an impact on the global expression of 1265 transcripts (Fig. 4C, Table **S5**)  Table S5. Differentially expressed genes that are significantly modulated after lncKLHDC7B silencing in HCC1187 cells  Click here for additional data file
Genes (1128): ABHD14B ABHD2 ABI1 ABITRAM ABLIM1 ACACA ACBD5 ACP3 ACSL3 ACTR2 ADAM10 ADAM19 ADAM20 ADAM22 ADAM9 ADCY3 ADCY6 ADGRB3 ADGRG2 ADGRL2 ADGRL3 ADIPOR1 AGMAT AGPAT1 AGPAT3 AHCTF1 AIDA AKAP3 ALCAM ALDH18A1 ALDH1A2 ALDH5A1 ALG10 ALG10B ALKBH5 ALX1 AMOT ANK2 ANK3 ANKRD40 ANKRD54 ANKRD6 ANTXR1 AP1G1 AP2A2 AP2B1 AP3B2 APH1B API5 APLP2 APOBEC3B APOBEC3C APOBEC3D APOBEC3F APOOL APP ARF4 ARHGAP12 ARHGAP18 ARHGAP31 ARHGAP42 ARHGEF28 ARHGEF39 ARHGEF6 ARL15 ARL17A ARL6IP1 ARLN ARMCX6 ARRB1 ARRDC4 ASAH1 ASXL2 ASXL3 ATAD3B ATF6 ATG12 ATL3 ATP10D ATP11C ATP13A3 ATP6V0E1 ATP6V1A ATPAF1 ATXN7L3B AURKA AURKB BAG1 BBOF1 BCKDHB BCL9 BIRC5 BMPER BRAF BRAP BRINP3 BTAF1 BTG3 BTRC BZW1 C10orf88 C22orf39 C5orf22 C5orf34 C6orf62 CA12 CA2 CACNA2D1 CACNB4 CALU CAMK1D CAMK2D CAMLG CAPS2 CARD6 CARNMT1 CASC3 CASP3 CASP8 CAV1 CBFB CBL CBLB CBX5 CC2D1B CCAR2 CCBE1 CCDC50 CCDC80 CCNA2 CCND1 CCNT2 CCSER2 CD109 CD164 CD24 CD58 CD9 CDC23 CDC25A CDC25B CDCA3 CDCA5 CDCA7L CDH12 CDH3 CDK6 CDKN3 CDNF CDS1 CELSR1 CELSR2 CEMIP2 CENATAC CENPF CENPN CENPS-CORT CENPU CEP126 CEP20 CEP55 CEP85 CEP89 CEP95 CEPT1 CERT1 CFAP300 CHD2 CHORDC1 CHP1 CHST15 CHST6 CISD2 CKAP2L CLASP2 CLCC1 CLDN12 CLDND1 CLIC1 CLIP1 CLK1 CLMP CLOCK CLPTM1 CMPK1 CMTM1 CNDP2 CNOT6 CNTN1 COG2 COLGALT1 COMMD10 COPG2 CORO1C CPD CPNE3 CPNE8 CPOX CRAMP1 CRISPLD1 CRK CRKL CRTAP CSNK1G1 CTCF CTDSPL CTDSPL2 CTPS2 CTSO CUL4B CXCL12 CXXC4 CYB5R3 CYP39A1 DAB2 DARS1 DCAF11 DCP1A DCTD DCTN5 DDAH1 DDB1 DDHD2 DDIT3 DDX1 DDX11 DDX60 DDX60L DEFB113 DENND11 DEPDC1B DESI2 DGCR8 DGKE DHCR7 DHRS11 DIABLO DIAPH2 DICER1 DLST DMAC2 DNAI3 DNAJA2 DNAJB6 DNAJC15 DNM1L DNPH1 DPY19L1 DPY19L4 DPYSL2 DRP2 DSC3 DSCC1 DSTN DTX3L DUSP11 DUSP12 DUSP19 DUT DYNLT3 E2F1 E2F3 E2F5 E2F6 E2F7 E2F8 EBF2 EBF3 ECH1 EDIL3 EDN1 EEA1 EFCAB14 EFEMP1 EFR3A EFR3B EHD3 EI24 EIF1AD EIF2AK2 EIF4G2 ELAPOR2 ELF1 ELK3 ELK4 ELOVL1 EMB ENOPH1 ENOX2 ENPP3 ENPP4 EPB41L4B EPDR1 EPHB2 EPS8 ERAP2 ERC1 ERLIN1 ERRFI1 ESPL1 ESYT1 ETNPPL ETV6 EXOC5 EZH2 F8A2 FAM117B FAM133B FAM171B FAM227A FAM229B FAM234B FAM32A FAR2 FASN FBLN5 FBN1 FBN2 FBXL17 FBXO3 FBXO31 FBXO5 FCHSD2 FDFT1 FECH FEM1C FER FERMT2 FHIP2A FHL3 FIBP FIG4 FKBP14 FLRT3 FMN2 FNBP4 FNDC3A FNIP1 FOXN3 FRAS1 FREM1 FREM2 FRMD4B FRRS1 FRY FSBP FURIN FZD3 FZD7 GABRA2 GALNT1 GALNT13 GALNT2 GALNT7 GAN GCNT1 GCNT2 GCSH GDF1 GDPD1 GFRA1 GINS1 GJA1 GLO1 GLRB GLT8D2 GM2A GMPR GNPAT GNPTAB GNS GOLGA1 GOLGB1 GOLIM4 GOLPH3L GOSR1 GP1BA GPBP1 GPC5 GPM6A GPR137B GPR180 GPR19 GPRIN3 GRAMD1C GRK3 GRPEL2 GSTK1 GTF2E1 GTF3C2 GUCY1A2 H2AC15 H2AC17 H2AZ1 H2BC11 H2BC15 H2BC17 H3-3B H3-5 H3C1 H3C12 H3C15 HACD2 HAND1 HAUS2 HEATR5B HID1 HIPK2 HJURP HLA-DPA1 HLA-DRA HLA-DRB1 HLA-DRB4 HLA-DRB5 HMCN1 HMG20A HMGB2 HMGCR HMGCS1 HMGN1 HNRNPU HPGD HPRT1 HS3ST3A1 HS6ST3 HSPA4L HTRA3 HTT HYCC1 HYKK IARS2 IER5 IFI16 IFI6 IFIH1 IFNAR1 IFT54 IGFBPL1 IGSF10 IGSF3 IL13RA1 IL18BP IL6ST IMPA1 INO80D INSIG1 INTS2 IPO8 IQGAP1 IQGAP3 ITGA1 ITM2B ITPR1 ITPR2 ITSN1 JAM2 JCAD KANSL2 KAT7 KCNB2 KCNQ5 KCTD9 KDELR1 KDELR2 KDELR3 KDM1B KDM5B KDSR KIAA1191 KIAA1217 KIAA1549L KIF18B KIF1C KIF20A KIF22 KIF23 KIFC1 KLHDC4 KLHL11 KLHL14 KLHL15 KLHL2 KLHL4 KLHL41 KLHL5 KLRC2 KNTC1 KPNA3 KPNA6 KREMEN1 KRT222 LACTB2 LAMA4 LAMC1 LAMP1 LANCL1 LARGE2 LBR LCA5L LDHA LEPR LGALS3BP LHFPL6 LIAS LIFR LIN28B LIN7C LINGO2 LIPH LITAF LIX1L LMLN LMNB2 LONRF1 LPAR1 LPCAT3 LPP LRBA LRCH2 LRP2 LRRC37A2 LRRC47 LRRC49 LRRC58 LRRIQ1 LSAMP LSM1 LSM14A LTBP1 LUM LYPLA1 LYPLA2 M6PR MAB21L3 MADD MAF1 MAGT1 MAN1A1 MANEAL MAPK6 MARCHF5 MBNL3 MCL1 MCM2 MCM3 MCM6 MCMBP MDC1 MDM2 MDM4 ME2 MED10 MED24 MED26 MGARP MGAT4A MGME1 MICAL2 MICALL1 MICU1 MICU2 MIF4GD MIMS2 MKI67 MKNK1 MLEC MMGT1 MMP2 MN1 MOB1A MOB3A MORC3 MPLKIP MPP1 MR1 MRPL43 MRS2 MSANTD4 MSH2 MSL2 MSMO1 MSN MTCL3 MTFP1 MTMR2 MTRFR MTSS1 MTUS1 MTX2 MUL1 MYBL1 MYBL2 MYEF2 MYOM2 MYSM1 NAA16 NAALAD2 NADK2 NAP1L3 NAV1 NCKAP1 NCKAP5 NDC80 NDFIP2 NDNF NDUFA5 NEFM NELFCD NEMP1 NF2 NFE2L3 NFKBIA NFS1 NHLRC3 NHSL2 NHSL3 NIBAN2 NIF3L1 NKAIN2 NLE1 NLGN1 NLK NMU NOP9 NOTCH3 NPTX1 NR3C2 NRAS NRCAM NREP NRG4 NRP2 NSMAF NUAK1 NUBPL NUP160 NUP54 NUP58 NXT2 NYNRIN OAT OCRL OGDH OGDHL ORC1 ORC5 ORC6 OS9 OSBPL9 OSMR OSTM1 OTUD3 OTUD7B PABIR2 PADI2 PAFAH1B2 PAG1 PAK1 PAM PAPOLA PAPSS2 PAQR5 PARP11 PARP4 PARP6 PAXIP1 PCSK6 PCTP PCYT1B PDE11A PDE4B PDE5A PDE7B PDIA4 PDK3 PDPR PDRG1 PEA15 PER3 PEX19 PEX7 PFN2 PGAM4 PGGT1B PHC3 PHF12 PHF5A PHLPP2 PHYH PIAS3 PIGK PIGL PIGN PIK3AP1 PIK3R1 PIP4K2C PKIA PKP2 PLA2G4A PLA2G7 PLBD2 PLCB1 PLCE1 PLCG2 PLOD1 PLPP3 PLPPR2 PLS1 PLXNA2 PMAIP1 PMS2 PNMA1 PNPO POLB POLDIP3 POLE3 POLR2E POLR2K POLR3B POMK POPDC3 PORCN POU5F1 PPARGC1A PPEF1 PPIC PPIG PPIL1 PPM1D PPM1H PPM1L PPP1R12A PPP1R14C PPP1R15B PPP2R1B PRDM11 PRKAA2 PRKAB1 PRKAR1A PRKAR2A PRKCB PRKG1 PROS1 PRPS1 PRRG4 PRSS23 PRUNE1 PRUNE2 PSMC3IP PSME1 PTBP2 PTCHD1 PTPN3 PTPRD PTPRJ PURB PYGB RAB11FIP2 RAB18 RAB1A RAB21 RAB23 RAB29 RAB2B RAB31 RAB3B RAB3D RAB5B RAB5C RAB6A RABAC1 RABGAP1L RAD21 RAD51 RAMAC RANBP3L RAP1B RASEF RASGRF2 RASL10B RASSF9 RBM11 RBM15 RBM18 RBM47 RBMS2 RBMS3 RCC1 RCN2 RDH11 RECQL REEP3 REEP5 REEP6 REPS2 RETREG3 RFLNB RFTN1 RFXAP RGS17 RHOU RICTOR RIPK1 RMDN3 RND3 RNF11 RNF121 RNF128 RNF141 RNF150 RNF167 RNF20 RNF43 RNF5 RNFT1 ROBO2 ROCK2 ROR1 RPA1 RRAGD RRM2 RRM2B RRP1B RSPRY1 RTN3 RUNX3 RWDD4 S1PR1 SAMD9 SAP30 SATB1 SBNO1 SCAMP1 SCAMP2 SCAMP5 SCD SCG3 SCML1 SCML2 SCRN1 SCYL2 SDC4 SDE2 SDHAF2 SEC11A SEC23B SEC24C SEL1L3 SELENOP SEMA3A SEMA3D SEMA3E SEMA6A SEMA6D SENP1 SENP7 SERINC2 SERINC5 SERPINB1 SERPING1 SF3B3 SFMBT1 SFMBT2 SFPQ SFXN2 SGPL1 SGPP1 SH3D19 SHCBP1 SHISA2 SHKBP1 SIDT2 SIGMAR1 SKA1 SKI SLAIN2 SLBP SLC12A2 SLC13A4 SLC16A13 SLC17A5 SLC1A5 SLC25A19 SLC25A30 SLC29A2 SLC35A4 SLC35A5 SLC35E3 SLC35H1 SLC36A4 SLC38A9 SLC39A9 SLC3A2 SLC44A1 SLC44A2 SLC47A1 SLC4A4 SLC66A3 SLC6A8 SLC71A1 SLC7A6 SLC7A6OS SLC7A8 SLC9A8 SLCO4C1 SMAD6 SMARCA1 SMARCD1 SMC4 SNIP1 SNRNP48 SNX11 SNX12 SNX4 SOCS6 SOD2 SORBS2 SORT1 SOS2 SPARC SPART SPATA6 SPC24 SPCS3 SPG21 SQLE SRBD1 SRD5A3 SREBF2 SRGAP2 SRP68 SRPRA SRSF10 SRSF4 ST6GALNAC3 ST8SIA4 STAG2 STAM2 STARD4 STAT3 STAT6 STEAP2 STEAP3 STIP1 STOM STRADB STRN STRN3 STX7 STXBP1 STXBP5L SUCLA2 SULF2 SULT1C2 SUZ12 SYAP1 SYNCRIP SYNRG SYT11 SYTL5 TAPT1 TBC1D13 TBC1D3B TBC1D3C TBC1D8B TBL1XR1 TBX19 TCF4 TCF7 TECTA TENT5C TFCP2L1 THOC3 THRAP3 TIMP3 TLCD1 TLR3 TLR6 TM2D2 TM7SF2 TM7SF3 TM9SF2 TMBIM4 TMBIM6 TMED8 TMEM106B TMEM117 TMEM128 TMEM144 TMEM145 TMEM150A TMEM168 TMEM178B TMEM222 TMEM230 TMEM245 TMEM259 TMEM33 TMEM37 TMEM87B TMOD2 TMOD3 TMTC3 TMX1 TMX3 TNC TNFRSF11A TNFSF9 TNMD TNPO1 TNPO2 TNPO3 TOP2B TOP3A TPD52 TPD52L2 TPGS2 TRAF7 TRAFD1 TRAIP TRANK1 TRAPPC4 TRIM2 TRIM23 TRIM38 TRIM5 TRIM52 TRIM59 TRIM6 TRIM65 TRIM66 TRMU TROAP TSEN54 TSG101 TSHZ2 TSPAN17 TSPAN18 TSPAN3 TSPAN31 TSPAN33 TSPAN7 TSPYL2 TTC9C TTLL11 TUSC3 TWF1 TWSG1 TXNDC16 UBA2 UBAC1 UBALD2 UBASH3B UBE2C UBE2D4 UBE2H UBE2O UBE2S UBE2T UBE2V2 UBE3A UBE4A UGCG UGDH UGT3A2 ULK1 UNC119B UNC13A UQCC6 USB1 USF3 USO1 USP18 UST UTRN VAMP4 VANGL1 VAPB VBP1 VEZT VGLL3 VIM VPS25 VPS26A WASF3 WASHC2C WDR17 WFS1 WLS WNK3 XIAP XPO4 XPR1 XRCC2 XRCC4 XYLT1 YAP1 YIPF1 YIPF2 YIPF6 YOD1 YTHDF1 YWHAG ZBTB12 ZBTB18 ZBTB41 ZBTB43 ZBTB44 ZC3H12B ZC3H8 ZC4H2 ZCCHC8 ZDHHC20 ZDHHC22 ZDHHC9 ZFAND1 ZFYVE9 ZMAT3 ZNF106 ZNF107 ZNF165 ZNF280B ZNF367 ZNF518A ZNF654 ZNF704 ZNF778 ZNF783

Column: MOL2-13-909-s003.xls-IM_Coding-column
Caption: enriched in focal adhesion, ECM receptor interaction, and PI3K‐Akt signaling pathway (Fig. 2, Table **S3**)  Table S3. In silico prediction of biological pathways by guilt‐by‐association analysis across lncRNA‐mRNA co‐expressed in the TNBC subtypes  Click here for additional data file
Genes (222): ABCC11 ADAMDEC1 AHNAK2 ANKRD30A APOBEC3D APOC1 APOD APOE APOL6 ARHGDIB ASPN B2M BCL2A1 BIN2 BIRC3 BST2 BTN3A1 BTN3A3 C1QA C1QB C1QC CAPZA1 CARD16 CCL19 CCL2 CCL4 CCL5 CCL8 CCN2 CD2 CD37 CD38 CD3D CD3E CD3G CD47 CD48 CD52 CD53 CD68 CD74 CD79A CD84 CD96 CFB CIITA CLCA2 CLEC2D CLEC7A COL14A1 COL1A2 COL3A1 COTL1 CST7 CTSC CTSS CXCL10 CXCL11 CXCL13 CXCL16 CXCL9 CXCR4 CYBB CYP4Z1 CYTIP DDX60 DOCK10 DOCK8 DTX3L EGR1 EIF2AK2 EMB EMP1 EMP3 EPSTI1 EVI2B FCER1G FCGR3A FDCSP FGL2 FPR3 FYB1 GBP1 GBP2 GBP3 GBP4 GBP5 GIMAP2 GIMAP4 GIMAP7 GMFG GPR174 GPR183 GPR65 GZMA H2AC19 H3C11 HCLS1 HCST HERPUD1 HLA-A HLA-B HLA-C HLA-DMA HLA-DMB HLA-DOA HLA-DPA1 HLA-DPB1 HLA-DQA2 HLA-DQB1 HLA-DRA HLA-DRB1 HLA-DRB3 HLA-DRB4 HLA-DRB5 HLA-E HLA-F HLA-G ICAM1 IDO1 IFI16 IFI27 IFI30 IFI44 IFI44L IFI6 IFIH1 IFIT1 IFIT3 IFITM1 IFNG IGLL5 IKZF3 IL10RA IL18BP IL2RG IL32 IL7R IRF4 ITGAL JCHAIN KCNA3 KLHDC7B LAMP3 LAP3 LAPTM5 LAX1 LCP1 LCP2 LGALS9 LYZ MPEG1 MUCL1 MX1 NCKAP1L NKG7 OAS2 OAS3 OR56B1 P2RY10 PARP12 PARP14 PDCD1LG2 PIK3CG PIM2 PIP PLAAT4 PLEK PSMB9 PSME2 PTPRC PXDN RAC2 RARRES1 RESF1 RGS1 RHOB RNASE6 RNF213 SAMD9 SAMD9L SAMHD1 SELL SERPING1 SFRP2 SFRP4 SH3D19 SLAMF6 SLAMF7 SLAMF8 SLC5A6 SLC7A7 SLFN12L SOD2 SPARC SPIB SPOCK2 SRGN SSR4 STAT1 TAP1 TAP2 TAPBP TENT5C TFEC THBS1 THBS2 TM4SF18 TNFAIP2 TNFAIP3 TNFSF10 TNFSF14 TRIM22 TYROBP UBD UBE2L6 UGT2B11 UGT2B28 VCAM1 VCAN WARS1 XAF1

Column: MOL2-13-909-s003.xls-BL1_coding-column
Genes (133): ABCC11 ABI3BP ADH1B AIF1L AKR1C2 AMD1 ANKRD30A ANLN ANP32E APOD ARID5B ART3 ASPN BSPRY CCDC80 CCT3 CDH11 CDKAL1 CENPF CHMP4C CKAP5 CKS1B CLCA2 CLMN COL12A1 COL14A1 COL1A2 COL3A1 COL6A3 CTSK CXCL14 CYP4Z1 DCN DSC2 DSG2 DSP EFEMP1 EGR1 ELF5 EN1 ENY2 ESRP1 FABP4 FBN1 FHL1 FOS FOSB FOXC1 GABRP GEM GTPBP4 H2AC8 HEATR1 HMCN1 HMGA1 HORMAD1 HRCT1 HSPB6 HTRA1 ILF2 IQGAP3 KPNA2 LDHB LIMA1 LRP1 LUM MBOAT1 MFGE8 MKI67 MMP13 MMP2 MMP7 MSLN MUC16 MUC5B MUCL1 MYBL1 MYC MYO5B NEK2 NFKBIZ NR2F1 NUP205 PADI2 PIK3R1 PIP PLK1 POLR1E POSTN PRC1 PRKDC PRKX PROM1 PRR11 RAD21 RGS10 S100A1 SCGB2A2 SELENOP SEMA3C SERPINA3 SERPINF1 SFRP2 SFRP4 SFT2D2 SH3D19 SHC4 SLC40A1 SLC44A2 SMG5 SMS SORBS2 SPARCL1 SRPK1 STEAP4 STMN1 TARBP1 TASOR2 TFCP2L1 THY1 TIMP3 TM4SF1 TOP2A TPX2 TRPS1 TYMS UGT2B11 UGT2B28 VCAN VGLL1 VTCN1 WDR45B YWHAZ

Column: MOL2-13-909-s003.xls-LAR_coding-column
Genes (443): A2M ABCA12 ABCC11 ABCC12 ACE2 ACSL1 ACSM1 ACTB ACTG1 ACTG2 ACTN1 ACTN4 ADAR ADH1C AFF3 AK2 AKR1B10 AKR1B15 ALCAM ALDH3B2 ALOX15B AMD1 ANKRD30A ANKRD36 ANKRD36B ANKRD36C ANP32E ANXA1 APP AR ARHGAP21 ARHGEF38 ARID5B ASPM ATF6 ATL2 ATP13A3 ATP13A4 ATP2B4 ATP5PO ATRX AZGP1 B2M BCL2A1 BRD2 BRINP3 BTNL2 C1QC C3 C4B C9orf152 CALR CALU CAPN13 CAPRIN1 CAPZA1 CAST CBR3 CCDC50 CCL2 CCN2 CCT3 CD44 CD47 CD68 CD74 CEBPB CENPF CHPT1 CKAP5 CKS1B CKS2 CLCA2 CLDN8 CLIC4 CNOT1 COLGALT1 COPA COTL1 CRAT CROT CSDE1 CTSC CXCL10 CXCL13 CXCL16 CXCL17 CYB5A CYBB CYP4Z1 DAB2 DDX17 DDX39B DDX5 DEK DHCR24 DHRS2 DHX9 DNAJA1 DSC2 DSG2 DSG3 DSP EEF1G EEF2 EGR1 EIF2AK2 EIF2S3 EIF3M EIF4G1 ELF5 ELK4 ELOVL5 EMB ENPP3 ERRFI1 ETV6 FASN FAT1 FBL FCGR2C FDCSP FGG FKBP5 FLNA FMO4 FMO5 FN1 FNBP4 FNDC3B FOXA1 FOXC1 FTH1 FTL FUBP1 FXR1 FXYD5 GABRP GAPDH GATAD2B GBP1 GBP2 GBP4 GBP5 GDI2 GGCT GGT1 GIMAP4 GLS GMPS GNAS GPR183 GSTM5 H1-4 H2AC17 H2AC19 H2AC8 H2BC11 H2BC12 H2BC17 H3C11 H3C15 H3C2 H4C12 H4C5 H4C8 HDAC2 HELZ HLA-A HLA-B HLA-C HLA-DQB1 HLA-DRA HLA-DRB1 HLA-DRB4 HLA-E HMGB1 HMGCS2 HNRNPA1 HNRNPC HNRNPDL HNRNPU HPGD HSP90AB1 HSPA5 HUWE1 ICAM1 IFI16 IFI27 IFI30 IFI44 IFI44L IFI6 IFIH1 IFITM1 IFITM2 IFITM3 IL17RA ILF2 IQGAP1 IQGAP2 ITGB1 ITGB8 ITM2B ITPR2 KARS1 KCNE4 KIF5B KLF6 KPNA2 KRT14 KRT16 KRT17 KRT23 KRT6B KRT6C LAPTM5 LBP LDHA LDHB LGALS1 LGALS9 LMAN1 LPP LRP6 LSM14A LYZ MACF1 MBNL1 MBOAT1 MCL1 MFGE8 MGP MKI67 MLPH MMP7 MPC2 MPV17L MROH9 MRPS21 MSN MT1F MT1G MT2A MTPN MTSS2 MUC1 MUC16 MUC5B MUCL1 MX1 MYBPC1 MYH9 MYL9 MYO9B NAP1L1 NBPF9 NEK2 NET1 NFIB NFIX NPNT NQO1 NRAS NUCKS1 NUDT21 OGFRL1 OPTN OR4M2 OR52E6 PABPC1 PAK2 PAM PARP14 PDCD5 PFN1 PGC PICALM PIP PKM PLEKHG1 PLIN2 PLP2 PLSCR1 PLXDC2 PMP22 PNLIPRP3 POTEE POTEF PRKAR1A PRKDC PRLR PROM1 PRPF8 PRRC2C PSAP PSIP1 PTMA PTP4A1 PTPN12 PTPRK QKI RAB12 RAD21 RANBP3L RARRES1 REEP6 RELA RGS10 RIPK2 RND1 RPL10A RPL13 RPL13A RPL17 RPL18A RPL19 RPL21 RPL26 RPL27 RPL4 RPL5 RPL6 RPL7 RPS11 RPS12 RPS13 RPS16 RPS17 RPS19 RPS25 RPS27 RPS28 RPS29 RPS3A RPS5 RPSA RSU1 RTL8A S100A1 S100A10 SAMHD1 SAT1 SCD SCP2 SCUBE2 SERBP1 SERHL2 SERPING1 SF3B3 SFRP1 SFT2D2 SLC25A5 SLC44A2 SLC44A5 SLC6A14 SLCO1B1 SMC4 SMCHD1 SMS SNX9 SOD2 SORD SOX4 SOX9 SPDEF SPDYE6 SPINK8 SPTBN1 SRGN SRPK1 SRRM2 SRSF2 SRSF3 SS18 SSRP1 STAT1 STEAP4 STK38 STMN1 SULT1C3 SULT1E1 SUMO1 SUMO2 SYNM TAGLN2 TAP1 TAP2 TASOR2 TBL1XR1 TCF7L1 TDRD1 TERB2 TFAP2B TFCP2L1 TFDP1 TFF3 THBS1 TIMP2 TLE5 TM4SF1 TM4SF18 TMC5 TMEM62 TMEM63C TMSB10 TNC TNFAIP3 TOMM20 TOP2A TPM4 TRPS1 TUBA1A TUBA1B TUBB TUBB3 TXN TYMS UBA2 UBA52 UBAP2L UBD UGT2B10 UGT2B11 UGT2B28 UGT2B7 VIM VSTM2L VTCN1 WAC XBP1 YBX1 YBX3 YWHAE YWHAZ ZBED6 ZBTB16 ZBTB20 ZFAND5 ZFP36 ZNF462 ZNF521 ZNF652

Column: MOL2-13-909-s003.xls-M_coding-column
Genes (159): ABCC11 ADARB1 AIF1L ANKRD30A APOC1 APOE APOL6 APP ARHGDIB B2M BAMBI BST2 C1QC C3 CCL2 CCL5 CCN2 CD2 CD52 CD53 CD68 CD74 CDH19 CHMP4C CHPT1 CHRM3 CLCA2 COL9A3 CRYAB CTSS CXCL10 CXCL11 CXCL13 CXCL9 CYBB CYP4Z1 DSC2 DSG2 DSG3 DSP DST EMB EPHB3 EPSTI1 ERBB3 ERRFI1 ETV6 EVI2B FARP1 FAT1 FCER1G FGL2 FOXC1 FPR3 FYB1 FZD7 GABRP GBP1 GBP2 GBP4 GBP5 GIMAP4 GLUL GPR174 HLA-A HLA-B HLA-C HLA-DMA HLA-DPA1 HLA-DQB1 HLA-DRA HLA-DRB1 HLA-DRB4 HLA-DRB5 HLA-E ICAM1 ID4 IFI27 IFI30 IFI44 IFI44L IFI6 IGF1R IL10RA IL2RG IRS2 IRX1 ITGB8 ITPR2 JCHAIN KCNK5 KHDRBS3 KLF5 KRT14 KRT16 KRT17 KRT6B KRT6C LAPTM5 LGALS9 LOC389831 LRP6 LYZ MFGE8 MGP MIA MUC5B MUCL1 MX1 NDRG2 NET1 NFIB NFIX NKG7 OAS2 PAM PARP14 PIP PLAAT4 PLEK PROM1 PTPRC RGS1 RNF213 SAMD9L SAMHD1 SCUBE3 SERPINB5 SERPING1 SERTAD4 SFRP1 SHC4 SLC12A2 SOX9 SRGN STAT1 SYCP3 SYNM TAP1 TIMP3 TM4SF1 TM4SF18 TMEM123 TNFAIP3 TNFSF10 TRIM2 TRPS1 TYROBP UBD UBE2L6 UCP2 UGT2B11 UGT2B28 VTCN1 WARS1 XBP1 ZBTB20 ZNF462 ZNF521

Column: MOL2-13-909-s003.xls-MSL_coding-column
Genes (208): ABCA6 ABCA8 ABCA9 ABCC9 ABI3BP ACTA2 ADAM12 ADAMTS1 ADAMTS9 ADGRL4 ADH1B ADIRF AFF1 AHNAK ALDH1A1 ANGPTL1 ANGPTL2 ANK2 ANXA1 AOC3 APOD AQP1 ARID5B ASPN ATF3 BHLHE40 BICC1 BTG2 C3 CAV1 CCDC80 CCL19 CCL2 CCN1 CCN2 CD248 CD34 CD36 CD69 CD93 CDH11 CFD CFH CHRDL1 CILP CLK1 CNN1 COL14A1 COL1A2 COL3A1 COL5A2 COL6A1 COL6A2 COL6A3 COLEC12 COPZ2 CPXM1 CRISPLD2 CST3 CTSK CXCL12 CXCL14 DAB2 DCLK1 DCN DDR2 DLC1 DPT DPYSL3 DUSP1 EBF1 EFEMP1 EFEMP2 EGR1 EGR3 EMP1 ENPP2 EPAS1 EPB41L2 F13A1 F2RL2 FABP4 FAP FBLN2 FBLN5 FBN1 FGF7 FHL1 FMOD FOS FOSB FSTL1 G0S2 GADD45B GASK1B GEM GJA1 GPAM GPR183 GXYLT2 HMCN1 HSPB6 HTRA1 HTRA3 IGF1 IGFBP4 IL6ST ITSN1 JUN JUNB KCTD12 KLF2 KLF6 LAMA2 LAMA4 LAMC1 LGMN LIMA1 LMCD1 LOXL1 LRP1 LRRFIP1 LUM MAN1A1 MFAP4 MFAP5 MMP19 MMP2 MPEG1 MRC1 MS4A7 MXRA5 MYH11 NFATC2 NFKBIZ NID1 NID2 NR2F1 NR4A1 NR4A2 NR4A3 NRP1 OGN OLFML2B PALLD PCDH18 PDGFD PDGFRB PDK4 PEAK1 PECAM1 PLIN1 PLIN4 PMP22 PODN PRRX1 PTGIS PTGS2 PTPRC RBMS3 RGCC RHOB S1PR1 SELENOP SERPINE1 SERPINF1 SERPING1 SESN3 SFRP2 SFRP4 SH3D19 SLC2A3 SLC40A1 SLIT2 SLIT3 SMAD3 SMOC2 SNX9 SOCS3 SPARC SPARCL1 SPON1 SPRY1 SRPX SRSF5 SVEP1 SYNPO2 SYTL4 TAGLN TBX2 TCF4 TGFBR2 TGFBR3 THBS1 THY1 TIMP2 TNFAIP6 TNS1 TPSAB1 TSHZ2 TTLL3 UTRN VCAN VIM VWF ZEB1 ZEB2 ZFP36
